Gene lists read by software from the paper's tables and supplementary files (Rummagene). Names were converted to human gene symbols, whatever the organism studied; row order is not kept.

Genes (6): CRY1, NR1D1, NPAS2, CLOCK, PER1, BMAL1
Column: 41598_2025_Article_97435.nxml-Table_2-Unnamed_0

Paper: PMC12033279
